Source: Rummagene, which extracts columns of genes from supplementary tables. Genes are given as human symbols even where the study used another organism, and not in the table's order.

Genes (10): MT-CO1 MT-ND3 MT-ND4 MT-CO3 MT-ND2 MT-ATP8 MT-ND1 MT-CO2 MT-ND5 MT-ATP6
Column: insects-14-00414.nxml--Gene

Paper: PMC10231073
